Gene lists read by software from the paper's tables and supplementary files (Rummagene). Names were converted to human gene symbols, whatever the organism studied; row order is not kept.

Genes (6): POU5F1, GAPDH, KLF4, PECAM1, SOX2, MYC
Column: 395_2026_1192_MOESM1_ESM.docx-2-Antibody

Paper: PMC13593674
